Paper: PMC8093502
Source: Rummagene, which extracts columns of genes from supplementary tables. Genes are given as human symbols even where the study used another organism, and not in the table's order.

Column: fped-09-656813.nxml--Items
Caption: The validity and reliability measures are calculated in **Table 2**  Descriptive statistics and CFA item statistics and validity and reliability indices of the measurement modelSA1PAB1PAB2PAB3PAD1PAD2PAD3LT1LT2LT3ST1ST2ST3PE1PE2PE3CB1CB2CB3
Genes (11): CNR1 CNR2 ERF ETV3 MMP11 PABPC1 PABPN1 PADI2 PADI3 SDCBP STAG1
